Source: Rummagene, which extracts columns of genes from supplementary tables. Genes are given as human symbols even where the study used another organism, and not in the table's order.

Genes (30): ATF3, BHLHE40, CEBPA, CEBPB, E2F6, EBF1, EGR1, EP300, FOS, FOSL2, GTF2F1, HIF1A, JUN, JUND, MAX, MAZ, MED1, MITF, MYC, NR3C1, NRF1, POLR2A, RELA, SMAD3, SMARCC1, STAT3, TFAP4, USF1, USF2, ZNF263
Column: Supplementaryfile1.docx-0-TF

Genes (47): BCL11A, BHLHE40, CEBPB, CREB1, CTCF, E2F1, EBF1, EGR1, ELF1, ELK1, ELK4, EP300, ERG, ESR1, FLI1, FOXA1, FOXA2, GABPA, GATA1, GATA2, GATA3, GATA6, IRF1, MAX, MNT, MXI1, MYC, NELFA, NFYA, NR2F2, RAD21, REST, RUNX1, SMC3, SPI1, SRF, STAG1, STAT1, SUPT5H, TAL1, TBP, TCF12, TCF3, TFAP2A, TFAP4, USF1, USF2
Column: Supplementaryfile1.docx-0-TF_1

Genes (7): HIF1A, HK2, IL1B, IL6, MMP9, NOS2, SPP1
Column: Supplementaryfile1.docx-0-mRNA_2

Genes (49): BHLHE40, CEBPA, CEBPB, CREB1, CTCF, E2F1, E2F6, EGR1, ELF1, EP300, ERG, FOS, FOXA1, FOXA2, GABPA, GATA1, GATA2, GATA6, GRHL2, IRF1, IRF4, JUN, JUND, MAFK, MAX, MNT, MXI1, MYB, MYC, MYCN, NFE2L2, NFYA, NFYB, POLR2A, POU5F1, RAD21, RELA, RUNX1, RUNX1T1, SMARCA4, SPI1, STAT1, STAT3, TAL1, TEAD1, TEAD4, USF1, USF2, YY1
Column: Supplementaryfile1.docx-0-TF_2

Genes (5): ENG, HIF1A, HK2, MMP2, SPP1
Column: Supplementaryfile1.docx-1-mRNA_1

Genes (38): AKT1, ARNT, BNIP3, CA9, CASP3, CREB1, CREBBP, CTNNB1, EDN1, EGLN1, EGLN2, EGLN3, EP300, EPAS1, EPO, HIF1A, HIF1AN, HIF3A, HIGD1A, HIGD1B, HIGD1C, HIGD2A, HIGD2B, HILPDA, HMOX1, HYOU1, IL6, JUN, MAPK1, MTOR, P4HTM, SETD2, SLC2A1, TGFB1, TNF, TP53, VEGFA, VHL
Column: Supplementaryfile1.docx-3-HRGs

Genes (38): ACE, ADM, BCL2, BDNF, CASP9, CCL2, CCN2, CD274, CITED2, COL1A1, CUL2, CXCL8, CXCR4, DDIT4, EGFR, ELOC, FLT1, HIPK2, HSP90AA1, IL1B, JAK2, KDR, LEP, MAPK14, MAPK3, MYC, NDRG1, NFKB1, NOS2, NOS3, PDK1, PGF, PTGS2, SERPINE1, SESN2, SOD1, STAT3, TIGAR
Column: Supplementaryfile1.docx-3-HRGs_1

Genes (38): ANGPT2, ANGPTL4, BAX, CXCL12, CYB5R3, EGR1, ELOB, ENG, EPOR, FAM162A, FOS, HGF, HK2, MGARP, MMP2, MMP9, NFE2L2, NOS1, NOTCH1, PFKFB4, PIK3CA, PIK3CG, PRKAA2, PSMA7, PTEN, RELA, REST, RORA, RWDD3, SDHB, SFTPC, SIAH2, SIRT1, SP1, TEK, TH, VEGFC, XDH
Column: Supplementaryfile1.docx-3-HRGs_2

Genes (38): AHR, ALKBH5, ARNT2, ATF4, BHLHE40, BMPR2, CDH1, CRP, DPP4, ENO1, FGF2, FUNDC1, HMGB1, IFNG, IGF1, IL10, LDHA, LIMD1, LOXL2, LRP5, MAPK8, MDM2, MIF, NOX4, PKM, PPARG, PRKAA1, PRKCA, RAC1, RBX1, RHOA, SOD2, SOX9, SPP1, SRC, TERT, THBS1, TLR4
Column: Supplementaryfile1.docx-3-HRGs_3

Paper: PMC12325073
